Gene lists read by software from the paper's tables and supplementary files (Rummagene). Names were converted to human gene symbols, whatever the organism studied; row order is not kept.

Genes (7): XBP1 CD40 IRF4 IL4 IL10 BCL6 IL6
Column: vetsci-12-00855.nxml-Table_1-Gene

Paper: PMC12474412
